Source: Rummagene, which extracts columns of genes from supplementary tables. Genes are given as human symbols even where the study used another organism, and not in the table's order.

Genes (7): AFF4, BCR, BRD2, CCNT2, CDK9, ELL, HEXIM1
Column: ppat.1004473.s009.docx-0-2_hour_vs_Baseline
Caption: **Table S4**  Components of the Super Elongation Complex (SEC) are upregulated two hours following vorinostat treatment. (DOCX)  Click here for additional data file

Paper: PMC4231123
